Source: Rummagene, which extracts columns of genes from supplementary tables. Genes are given as human symbols even where the study used another organism, and not in the table's order.

Genes (37): HLA-A, FASLG, C1QTNF6, MC1R, SERPINB9, LPP, PTPRC, IKZF4, CASP7, ZMIZ1, PPP3CA, IFIH1, PTPN1, TNFRSF11A, ARID5B, TICAM1, BACH2, NEK6, SH2B3, UBASH3A, GZMB, CPVL, IL1RAPL1, PMEL, PPP4R3B, FOXP1, CTLA4, UBE2E2, SLA, IL2RA, IRF4, TNFSF11, CD80, RERE, PTPN22, TYR, CD44
Column: v1.xml-Table_1-Locus

Paper: PMC5362127
